Gene lists read by software from the paper's tables and supplementary files (Rummagene). Names were converted to human gene symbols, whatever the organism studied; row order is not kept.

Genes (28): ABCD1, ACACA, ACACB, ACOT12, ACOX2, ACOXL, ADH7, ALDH3A2, BAAT, CPT2, CRAT, CYP1A1, CYP4A11, CYP4F8, ELOVL1, ELOVL7, GNA14, HACL1, HSD17B3, MECR, PECR, PON3, PPARD, RXRA, SLC22A5, SLC27A6, TECR, THEM4
Column: Table_3.docx-0-CPT1A
Caption: TC and VC. The genes involved in the FAM formula construction are presented in **Table S3**  Click here for additional data file

Genes (28): ACAT2, ACOT11, ACOT9, ACSL5, ACSM6, ADH6, ALOX5AP, APOD, AWAT1, CPT1B, CYP1A2, CYP2U1, CYP4F3, ELOVL5, FADS2, FASN, GGT1, GNAQ, GPX2, HACD3, HPGD, HSD17B4, NDUFAB1, PON2, PPT1, SCD5, SCP2, SLC27A1
Column: Table_3.docx-0-CPT1C
Caption: TC and VC. The genes involved in the FAM formula construction are presented in **Table S3**  Click here for additional data file

Genes (27): ACAT1, ACLY, ACOT4, ACOX1, ACSF2, ACSL6, ACSM3, ADH1A, CROT, CYP1B1, CYP2F1, ELOVL6, HACD1, HACD4, LCN9, LTC4S, MCEE, MID1IP1, PCCA, PLA2G4A, PLCB1, PRKAG2, PRXL2B, SCD, SLC25A1, SLC25A17, SLC25A20
Column: Table_3.docx-0-ACADS
Caption: TC and VC. The genes involved in the FAM formula construction are presented in **Table S3**  Click here for additional data file

Genes (28): ABCC1, ACAA2, ACAD11, ACADM, ACBD7, ACOT1, ACOT2, ACOT6, ACSBG1, ADH1B, ALOX5, ALOXE3, CBR1, CYP2A7, CYP2C9, DECR1, DPEP3, ECI2, EHHADH, FAAH2, GNA15, GPX1, HAO2, HSD17B8, LCN1, MORC2, PCTP, PTGR1
Column: Table_3.docx-0-ALDH1B1
Caption: TC and VC. The genes involved in the FAM formula construction are presented in **Table S3**  Click here for additional data file

Genes (28): ACAD10, ACOT7, ACOT8, ADH1C, ALDH7A1, ALOX12, ALOX12B, AMACR, CYP2C19, CYP2C8, CYP2J2, CYP4A22, DECR2, DPEP1, ECI1, ELOVL4, FAAH, FFAR2, HADH, MMUT, PRKAA2, PTGDS, PTGES2, SLC27A3, SLC27A4, TECRL, THEM5, YOD1
Column: Table_3.docx-0-ACADSB
Caption: TC and VC. The genes involved in the FAM formula construction are presented in **Table S3**  Click here for additional data file

Genes (27): ACBD6, ACOT13, ACOX3, ACSL3, ALDH9A1, CBR4, CD36, CYP4B1, CYP8B1, DPEP2, ECHS1, ELOVL2, ELOVL3, EPHX2, FFAR3, GNA11, HADHB, HSD17B12, LCN15, MAPKAPK2, MMAA, PHYH, PPT2, PTGES, PTGES3, PTGR2, TBXAS1
Column: Table_3.docx-0-ACADL
Caption: TC and VC. The genes involved in the FAM formula construction are presented in **Table S3**  Click here for additional data file

Genes (27): ACAA1, ACBD4, ACBD5, ACSBG2, ACSL1, ACSL4, ADH5, CYP4F12, CYP4F2, DBI, FADS1, FFAR1, FFAR4, GPX4, HACD2, HADHA, HPGDS, HTD2, LCN12, LTA4H, OLAH, PCCB, PLCB2, PTGIS, PTGS2, SLC27A2, THRSP
Column: Table_3.docx-0-ALDH2
Caption: TC and VC. The genes involved in the FAM formula construction are presented in **Table S3**  Click here for additional data file

Paper: PMC9633260
